Paper: PMC11445728
Source: Rummagene, which extracts columns of genes from supplementary tables. Genes are given as human symbols even where the study used another organism, and not in the table's order.

Column: ic4c02397_si_001.pdf-0-Atom_1
Genes (12): CKLF, POLR3G, MIEN1, C12orf57, C2, C3, C4A, CD82, C9, C5, C6, C7

Column: ic4c02397_si_001.pdf-1-Atom
Genes (11): C3, C4A, C5, C12orf57, CKLF, C6, C2, TBL1XR1, POLR3G, C7, C9

Column: ic4c02397_si_001.pdf-1-Atom_2
Genes (10): C3, C2, MIEN1, CD82, C7, C12orf57, C9, C4A, C6, TBL1XR1
